Paper: PMC9751340
Gene lists read by software from the paper's tables and supplementary files (Rummagene). Names were converted to human gene symbols, whatever the organism studied; row order is not kept.

Column: DataSheet1.docx-2-Gene_names
Caption: Click here for additional data file
Genes (53): CCT4, ADA, FLOT2, FASN, KPNB1, HUWE1, ARIH2, CCT8, PSMA7, UBE2V1, DCAF11, ATP6V1A, CPPED1, FN3K, LAP3, NT5C3A, AHSP, TCP1, UBE2M, RAB10, PAICS, CCT7, RUVBL2, WNK1, PTGES3, ALDOC, HDGF, CA3, CAT, PPA1, DIAPH1, HNRNPK, UBE2O, CCT3, RPLP2, BLVRB, NPL, EIF2S1, AARS1, GAPVD1, EEF2, XPNPEP1, DNAJC9, CUL4A, PPM1A, CCT6A, CCT2, PPP1R7, DNAJB1, GMFB, PPME1, IPO5, THOP1

Column: DataSheet1.docx-3-Gene_names
Caption: Click here for additional data file
Genes (26): IDH2, EEF1G, GNB1, EIF5B, PFKM, DLD, SRM, RILP, PLIN3, RPL11, RAD23B, EEF1D, NAPA, IPO5, GPCPD1, PFAS, ADSL, HSD17B10, PI4K2A, TOM1, TMED2, RNF123, GNPDA1, ADD3, FSCN1, GET3

Column: DataSheet2.xlsx-RBC_DHST_vs_control-T_Gene_names
Caption: Click here for additional data file
Genes (1242): C9orf40, H3-3A, G6PD, ACP1, RNF14, RBM8A, IMPA1, HBZ, CDC42BPB, HBE1, EEF2, TGM2, HSP90AA1, RAB6A, DMTN, A2M, RANBP1, GET4, HTT, NAXE, ADPRS, AHSP, REXO2, GMFB, GSTZ1, TSN, CD58, SEMA7A, STRAP, P4HB, RPL23A, PDE12, KATNAL2, KLC1, ADD1, OXSR1, MARK3, WNK1, ABCB6, GNPDA2, CMPK2, RHAG, DNAJC5, ACTB, H1-10, TMBIM1, AMPD3, LANCL2, ADA, ARHGDIA, DCUN1D1, ENOSF1, C1QB, HSP90AB1, FKBP1A, GPI, MAP2K3, IST1, LRRC57, YBX1, ABCF1, PSMD4, HINT1, TARS1, KYAT1, SCFD1, CDV3, CUL3, H1-5, COPS6, TMX1, ROCK2, GINS3, LANCL1, DNAJA4, OSBP2, NUTF2, NRBP1, DDB1, TNPO1, CAP1, RPL4, LYPLA1, HDHD2, KPNB1, ALDOC, BOLA2, PIN1, ACTG1, PARVB, BPI, TAB3, RO60, PPIL1, IQGAP1, SRP19, BAX, PPM1A, CUL5, CAPN5, CD44, CMPK1, PFKL, EPB41, RAB35, MAPRE1, RANBP10, GNAI2, UROD, PPM1F, UBE2V1, LRP1, CBX3, RPL13, DCTN2, DNPH1, ATP6V1D, EIF6, RPS14, GNL1, NAPRT, GPX4, ARG1, DHRS11, VIM, GMPS, THBS4, LSM6, TMED10, FIS1, CIAO1, FARSB, FMNL1, HNRNPU, UBQLN1, SNCA, MAP2, MUC19, TBCD, MPO, UROS, SELENOO, PRPS2, AKR1A1, BID, AASDHPPT, AKR7A2, SERPING1, PIEZO1, VPS29, RANGAP1, ARHGAP1, ANXA3, S100A8, GMPR, ARHGDIB, PIP4K2B, HEBP2, MYO18B, GLRX3, SLC2A1, GLMN, ABRAXAS2, COPS9, CUL2, PPME1, FHL1, DDAH2, CHMP4A, PPP2R1B, CAST, RNPEP, NAPB, CCNDBP1, SUCLG2, RSU1, TALDO1, LSM2, RTL9, ANKRD28, RAB3GAP2, RARS1, TPM1, HGH1, PTBP1, SND1, OTULIN, DCAF6, DERA, RFESD, GOT1, CNBP, LMAN2, VCL, ATP6V1G1, DCAF11, EIF3A, ADK, SYNE1, PSMA4, ATP6V1F, FLG, EPB41L2, CCT6A, WBP2, CLC, CARS1, XPO7, ORMDL3, IDH1, GMPPB, TP53I3, EIF3B, SELENBP1, OLA1, HBM, CUL4A, CTPS1, ARHGAP45, WDR91, PBK, GNAS, UBE2L6, RPS21, XRCC5, FKBP3, STMN2, DENR, DSC1, GRB2, PKLR, NAP1L4, DNPEP, RAB18, VPS13C, HDDC2, RPLP1, TFRC, PRPS1, ITIH2, IAH1, GALT, GSN, GPX1, EIF3F, DIAPH1, PSMD7, SMIM5, DAB1, COMP, PYCR3, DNAJA2, PPP6R1, SLC40A1, UBE2L3, RAB6C, FAH, PCBD1, APOA2, VASP, GNAQ, EPN1, UFM1, SLC29A1, EIF4E, COL2A1, ITGB1, SERPINA1, GYG1, CAPZB, ELOC, CASP3, UBL4A, FSIP1, ACAT2, PITPNA, SEC14L4, PRDX5, PLS1, FGA, GRHPR, GMDS, S100A12, RABGGTA, IPO11, AK1, BPNT1, GDI1, PLPBP, GGACT, PLAA, VBP1, TTN, PIP4K2A, SNX15, ABCC4, PAFAH1B3, PSMD5, ERP44, MIEN1, ANXA7, SOD1, TCEA1, SLC16A1, TRAPPC3, PSMD2, KIF5B, RPS3A, ASAP1, UBXN1, GCLC, HSPA5, PSMG3, HDGF, PSMD12, SHPK, S100P, BCAM, CLTA, SHISA6, LDHA, PCMT1, PI4K2A, CLIC1, NASP, FAM234A, TMSB4X, RPS3, SPTB, EIF2B2, HECTD3, BABAM1, AP2A1, EIF3H, RRBP1, ADRM1, ALDH1A1, HNRNPA3, EIF3M, MTURN, NAP1L1, PSMC6, PRPSAP2, XK, MECP2, RPL11, EIF2S1, VTA1, GLO1, WDR77, PEPD, TPP2, CYB5R3, H4C1, ALAD, AP1B1, PGM1, CFL2, CFL1, PEBP1, CTPS2, HPX, ECHDC1, SEC22B, RAB21, MAP2K1, HNRNPD, WDR44, ATXN3, RILP, PGLS, ATP6V1B2, RAB2B, MAT2A, EZR, RRM1, NAE1, UGGT1, PAAF1, TCHH, NPEPL1, PSMC3, CRK, USP24, ACOT7, AP2S1, NAGK, RPIA, PPIA, HSPH1, LTB4R, SYNCRIP, THTPA, AAMDC, PPP6R3, CLASP2, CYB5A, HBG1, VAC14, CTTN, CA3, ITGAM, TAOK3, AIDA, ACTR10, GDI2, PCYT2, ELOB, FCSK, GAPVD1, TPT1, CYBRD1, HSPA8, APOD, TUBB, SNX2, NUDCD2, USP47, MNDA, TBCEL, CAT, OTUB1, TLN1, HBA1, BTF3L4, SERPINB1, CORO7, MPST, ACLY, MBLAC2, VPS36, PGD, NECAP2, ARIH2, PRKACG, ANXA1, DCTN1, RPL7, ABRACL, ERMAP, PA2G4, AP2B1, PRPSAP1, NUBP2, PRTN3, FTL, ANXA5, DSP, PSMB6, USP7, METTL21A, EEF1D, SPAG9, BAG6, TBCA, VCPIP1, ATP5F1B, RAPGEF2, CA1, S100A4, DNM2, LYPLAL1, HBD, HSPA4, MVD, RANBP3, ACO1, PKN1, GANAB, HMGB2, PSMF1, BANF1, NUDT5, GLUL, CYRIB, TBCB, AARS1, WARS1, ENOPH1, UGP2, TPM3, RHOG, ATP7A, HK1, TCP1, LRRFIP1, STOM, TTLL12, NSFL1C, ARF6, ISOC1, TGOLN2, FLG2, SGTA, CCT5, ATL3, PLSCR1, PSMC1, PMM2, PSMD1, ARCN1, PITHD1, HGS, EIF2B5, HNRNPH1, CRLF3, SMC4, MTOR, RIC8A, PSMA6, PSMD8, STAM, ATP11C, VPS37C, GSS, ARFGAP1, SRXN1, FLOT2, ZYX, NUDCD1, MTAP, ZC3HAV1, NQO2, PPIE, UBA1, SMYD5, SH3BGRL, NIT2, SFN, SPTA1, BLVRB, CIAPIN1, PSMD14, CKM, PPP2R1A, ARPC2, EIF4A3, RABL6, CASP6, MSN, IDE, PFKP, GC, COPS5, CAPN1, ICAM4, PDCD5, YARS1, ECPAS, RGS10, SCRN1, FLNA, CDC42, TBC1D24, ADSL, HNRNPH3, NME2, CPT1A, BSG, GMFG, PTPRC, KRAS, LTA4H, GSTM3, RPL3, PPAT, ACTR1A, SVIP, ABCE1, ATG4B, WDR1, DPP9, MAT2B, UMAD1, HIKESHI, RAP1B, HSPD1, CORO1C, ATP6V1H, ART4, LAP3, ENO2, FAM114A2, NMI, YWHAQ, ENO1, IDH2, MTPN, CAPNS1, SKIC8, RPS19, EIF4B, COL6A1, SUMO1, PPCDC, XPNPEP1, GSTT1, MYH9, PDIA6, PGP, ASPSCR1, PRDX6, EPX, IMPACT, PCNP, RAB3IL1, CEACAM6, SACM1L, TWF1, RABGAP1L, KCMF1, PCBD2, NRCAM, UFC1, SLC43A2, KPNA4, TLN2, KLHL18, CNP, OPTN, CISD2, HAGH, FABP5, VAT1, YOD1, NIBAN2, PTMA, HUWE1, LPIN2, HMBS, SNRPF, LZIC, PPIP5K2, SPTAN1, BASP1, CDK2, HRNR, APOA4, PDCL3, METAP2, MMP9, ETF1, NHERF1, PSMD6, LMNB1, RPL22, CR1, ANKRD54, BECN1, PREP, NUMA1, BAG1, PDIA4, ATP6V1A, COPZ1, INPP5D, CAVIN2, PPIH, VPS35, SLK, TMEM222, G3BP1, LMNA, DBNL, PPIL3, UBXN7, GINS1, GPHN, STIP1, NME1, SBDS, UBA3, UCHL3, BPGM, NAPG, AP4E1, CHMP2A, AHSG, RIDA, UBA6, HPRT1, TKT, GLRX, EHBP1L1, HNRNPAB, TERF2IP, ACSL4, NUDT4, PNP, APOC3, CAND1, HNRNPK, DDI2, FERMT3, RAB5C, PSMB4, RPS17, IL18, TSLIG1, DPP3, PSMD11, NUDT2, C2CD2L, CMBL, CLIC2, ARPC4, HSPB1, YBX3, NUDT1, CDC34, SNX12, C2CD5, LGALS3, GSR, PAFAH1B2, THOP1, PGLYRP1, PPIB, ACSL3, OGFR, EIF4EBP1, RPS12, HDDC3, FHOD1, USO1, DCD, HBS1L, S100A6, RABGGTB, TMOD1, MYH14, CHMP5, PANK4, CALR, PPA1, APOA1, DBI, TTC38, PANK2, NADSYN1, NEDD8, ASL, PFAS, PFKM, ANXA4, TOR1AIP2, PAIP1, TPI1, VPS4A, PADI4, ZZEF1, CAPG, ARF5, FN1, PRDX2, YWHAZ, RAB1A, CNRIP1, RAB27B, TANGO2, PRMT5, EIF5, PWP1, HSPA2, CZIB, RPL19, PGAM1, CDC37, USP11, MYL4, NACA, ABCG2, NIT1, RBX1, COPS3, TBC1D13, TSG101, F11R, BRCC3, RNF123, ADD3, CCT8, APRT, MYL6, PSMA7, PGM2L1, SERPINF2, ITPA, SNAP23, EPS15L1, EIF4A2, GBE1, YKT6, CNDP2, ALDH16A1, SUGT1, DDX21, CLNS1A, THBS1, TXNDC5, GNG5, USP15, SERPINB9, RHOA, PTRHD1, MDH1, IPO4, DAZAP1, GSTP1, DIP2B, TSC22D1, GYPA, PNPLA6, RAB7A, MINDY3, WDR81, PSMA2, STAMBP, FDPS, COPS4, KCNN4, PDAP1, GPS1, HBQ1, DYNLL2, PTPN7, PICALM, UBE2O, RIMOC1, DNAJB1, FKBP4, MPP1, MACROH2A1, CFH, VCP, XPO1, DHX9, EIF2S2, RAB8B, EHD1, CPPED1, SMIM1, KNG1, EIF4G1, PPP1R7, ATG7, ESD, DCTN5, PHPT1, PDCD6IP, PSMA1, MTHFD1, GNB2, BAG5, CALD1, IPO7, HNRNPF, LBR, USP5, NDE1, EEF1G, CBR1, PSMD13, DSG1, CLTB, PYM1, RAB8A, LCP1, SEC13, ACTR1B, DCXR, RPL31, PPP6C, RAP1A, PSMD9, VPS13A, PITPNB, PAK2, CLTC, SCRN2, CSTB, MYH10, GSTM2, RAN, DCTN4, NAPA, NT5C3A, RAD23B, COPS7A, ACSL6, TUBB8, GNG2, GMPR2, GET3, YWHAE, APEH, SH3BGRL3, NEDD4, IPO5, PSMB1, BABAM2, ITSN1, RTEL1, HEBP1, CRKL, RUVBL1, ADH5, F13A1, RPL17, UBA5, TRIM58, NANS, FN3KRP, RNF213, NAMPT, CARHSP1, PCBP1, FBXO7, SYNE2, SERPINA3, C3, RNF7, MAP2K2, AQP1, PAFAH1B1, PRUNE1, SPART, DCPH1, PFDN5, ACTBL2, LHPP, PSME2, PSME1, CD99, SH3BGRL2, CA2, RUVBL2, ATP2B4, MAPK1, JPT1, SNX5, RPS18, AGFG1, COPS8, PLIN3, MRI1, CAB39, PSMG4, UBE2K, DTYMK, LRRC20, THG1L, EIF3J, PCTP, ACYP1, RPL8, CAPZA2, CHORDC1, TPM4, RACK1, UBE2H, ANK1, PRKAR1A, FARSA, SERBP1, LIMS1, DNAJB2, CYSTM1, YWHAG, PSMB2, APOB, NGLY1, CARM1, CSE1L, AHCY, FLOT1, HBB, ABHD14B, COPS7B, ENSA, C4BPA, ADISSP, PRG3, UBE2N, ARHGAP18, YWHAH, HBG2, PEA15, MIF, XPO4, NT5C, RAB1B, NHLRC2, PDIA3, CD47, LYZ, NR2C2AP, SORD, TXN, CAMP, ANKRD17, SLC4A1, RPLP2, PSMB7, DNAJC9, SKP1, GYPC, GALE, SEC14L2, RPSA, VAMP3, TXNRD1, ACTR3, KEL, MARCKSL1, PPP2R5D, BLMH, ERP29, DCTN3, TXNDC17, DNAJC13, TAGLN2, RPS6, PTPN11, PNPO, MBOAT2, UBR4, GMPPA, MCTS1, LYAR, TNPO3, TIPRL, CORO1A, FGG, HP, RDX, AHSA1, RAB2A, COL4A2, TTR, HSP90B1, LRRC47, TATDN1, PARK7, RTCA, GLOD4, TKFC, GFUS, RPL6, RPS11, GUK1, ANKFY1, EIF4A1, DPYSL2, TNS1, ERGIC1, AZU1, REEP5, EPB42, GLIPR2, EIF3E, DNAJB4, RNH1, IGFBP2, MINPP1, TRIM21, VPS25, SIRT2, CLIC4, ATG4A, CD55, CIAO2A, SLC14A1, ACKR1, GSTO1, WIPI2, CPNE1, FSCN1, PSMD10, LXN, USP14, PRDX1, TSNAX, RPE, CC2D1A, PSMC5, CUTA, CCT3, UBE2M, UBAC1, GNB1, FGB, ADD2, STXBP3, AGO2, DDX17, APIP, PSMB5, RTN4, CSNK2B, RAB6B, FAF1, CCT4, DARS1, GNAI3, GNPDA1, APOE, TSC22D4, KPNA6, APMAP, GCLM, PKM, RAB5B, SNF8, SLTM, PPCS, QDPR, NIF3L1, PIN4, KPNA1, PPP5C, RAB5A, PDXP, NSF, UCHL5, PTPA, SRI, ITIH4, CLINT1, RAB10, PSMA3, RAB14, NPL, PRKCSH, RAD23A, DPCD, PFDN2, UBE2V2, TRAF7, PTGES3, CAPZA1, ITGA2B, GCHFR, S100A9, PAICS, LDHB, CCS, EIF2B1, CANX, PFN1, ARF4, PGK1, CLU, CCT7, IFI35, IRGQ, CAD, FTH1, HSD17B12, EPS15, STX7, ACAP2, USP9X, BROX, LAMTOR5, FH, PGM2, PGK2, BICD1, PEF1, STMN1, PUDP, DGKA, TXNL1, LASP1, PDXK, PSMD3, MAPK3, PSMB3, SH3GLB2, SSB, URM1, FASN, TBC1D17, BLVRA, COASY, CUL1, CDK6, NMT1, ARIH1, IGBP1, YWHAB, ACTN1, EPRS1, LSM5, ATP2B1, TMT1A, GGCT, PPM1B, PURA, KPNA3, PFDN4, GART, ACHE, COPS2, ACYP2, MAPK1IP1L, ENDOD1, C1QC, PSMC4, VPS28, CCT2, GABARAPL2, CHMP4B, AP2M1, PAXX, IPO9, MDP1, HSPBP1, AKR1B1, ATG3, CTSG, ALDH9A1, FN3K, LSP1, RTN3, GORASP2, RPL35, PSMA5, ITGB3, DIS3L2, UBQLN2, PSMC2, PSMG1, BMP2K, SERPINB6, ATIC, RPL12, LCN2, ACTN4, CD2AP, GAPDH

Column: DataSheet2.xlsx-reticulocyte_DMSO_vs_Yoda1-T_Gene_names
Caption: Click here for additional data file
Genes (1322): FKBP8, MIF, DMTN, BPNT1, RELA, NPL, ARPC3, TF, MVP, APOA4, STMN1, PIR, MYH10, TPT1, SNCA, HIBADH, AARS1, UFM1, NCBP1, SAR1A, CD2AP, RPS5, MT-CO2, RPS18, COPS5, EIF4B, HNRNPH3, EIF3M, TXNL1, NRBP1, DNAJC13, GYPA, NSFL1C, MRPL12, SMC1A, GSN, NDUFS3, PRDX1, HNRNPA0, FN1, GGCT, FLOT2, DNAJA4, GAPDH, MTAP, TRIM58, HNRNPU, NUDC, RPL30, A1BG, PITPNA, FLNA, ACTR10, DTYMK, KPNB1, CSE1L, PNPT1, FARSB, AARSD1, MLST8, RBM44, PIP4K2A, UQCRC1, TCEA1, SERPINB1, SUCLG2, RBM14, C1QB, ATP6V1B2, NUDT5, HBM, AMDHD2, MDH1, DNAJA2, RPL38, TGM2, IQGAP1, HBG1, SLC16A1, SPCS2, PDXP, FDPS, ADRM1, CPT1A, PSMA2, ACLY, TNS1, HS1BP3, RAP2B, ENOPH1, GSTT1, DPCD, CA2, S100A6, PSMD12, TOMM40, RPS15A, EEF1G, MYH9, CARS1, NUDT1, CYB5R3, MVD, PFDN5, VAT1, PPIL3, DPYSL2, BROX, SHMT1, TBC1D15, HPX, EPS15L1, LSM8, EIF3H, PC, PAFAH1B3, NEDD8, IDE, APOB, GNB2, ANXA4, EIF5B, CTTN, LAMTOR2, CASP6, NFE2, DBNL, GYPC, CFH, TPP2, KPNA1, MPST, CHMP4A, RAB3IL1, RUVBL2, SURF4, PLPBP, CASP3, PRKDC, PICALM, PREP, SNRPD1, ARPC1B, PRPSAP2, HYOU1, TRAP1, TERF2IP, TPD52L2, GET3, CTPS2, RILP, LPIN2, ATP6V1G1, DNM2, HSPE1, GART, STRAP, FASN, SMC3, SMS, GFUS, RPA1, CLPP, HSPH1, ETFA, UMPS, SERPINA3, PGK1, SSB, APCS, FHOD1, RPS21, SH3BGRL3, TSNAX, BLMH, TSC22D4, DECR1, GLRX3, C4BPA, KCMF1, HRNR, PSMD7, UBE2N, BSG, GPHN, H4C1, ABHD10, TWF2, CNP, GLOD4, ETF1, FTL, S100A9, XPO7, AHSA1, OSGEP, RPL35A, CMBL, BLVRB, WDR81, HBQ1, NAP1L1, LSS, FEN1, PRDX3, SRP72, SLC25A3, TARDBP, EIF4E, ILF2, CHMP2A, AGO2, MAP2K2, APOA2, ENSA, TMED10, PTGES3, OPTN, HNRNPUL1, A2M, RPL8, TXNDC9, WDR44, CRKL, PLAA, SELENBP1, TPM3, RPS25, TGM3, HNRNPA3, HEMGN, PDCD6, ATP6V1A, FN3K, ABCF1, ARHGDIA, DHODH, GMFB, ACAT2, CSTB, ACTN4, DDX5, DPP9, TBCEL, GPLD1, FAF1, SSBP1, MLEC, TBCE, ATP5ME, PRKCSH, DHX9, ACO2, DCXR, LIG3, ALB, ANXA1, SLC25A10, NARS1, RPS24, HYPK, CNRIP1, STOML2, LAMTOR1, PSMD6, NCAPG, DCTN2, TSN, ATIC, TXN, HK1, RPL11, PSME1, PSMB2, BPGM, USP47, ATP6V1E1, PPP1CA, PPP2R1A, HBG2, GLRX, AP2M1, TMPO, PDIA4, CDV3, OLA1, CA3, VPS29, EPRS1, PNPO, ANP32B, RO60, VPS37A, ALDOA, PTER, RPL14, GPS1, SPTB, PGM2L1, UBAC1, ALDH1A1, DDB1, KHSRP, CALCOCO1, RAB1A, F2, MYL4, HSP90B1, PDIA6, ACTR2, PYCR1, GTPBP1, FUBP1, GLRX5, CLU, CPPED1, NUP214, SNX1, ACAD9, EEF1E1, SND1, OGA, UQCRC2, ASAP1, RPS6KA3, SH3GLB2, PPP6R1, ACTR1B, HEBP1, PTMA, PRDX2, C4BPB, MMUT, DSTN, PABPC1, PPM1A, ARG2, FNTA, TIMM13, EXOC4, HLA-A, PSMD10, ABCB10, COPZ1, ANXA5, SNRPD3, ELAVL1, COX20, ATG7, SORD, PSAP, GRHPR, HSP90AA1, SLC2A1, NUP210, WDR77, BAG6, TOP2A, ATP6V1C1, IPO11, TBCA, VPS35, NAA15, YBX1, NUTF2, PIN1, ATP5PB, SERPINA6, ASL, PDE12, NIF3L1, PSMC2, ARHGAP1, SERPINF2, ARG1, TLN1, ACTR1A, RPLP2, BOLA2, GSTM3, CLIC2, RNF123, AP2B1, RPS17, YWHAG, PRKAR1A, LSM7, SKIC3, RTCA, CTH, BSDC1, JUP, HSP90AB1, UBE2V2, ETFB, RAB5A, NAXE, MRPL1, C3, UBQLN1, GNPDA1, TRIM28, SNX3, MDH2, PNPLA2, COPS4, VTA1, HNRNPH2, CAPNS1, ISOC1, MRPL49, YOD1, NME2, COPS6, RPL7A, FGB, SRR, AKR1C3, HSPD1, FKBP5, ACAT1, PSMA1, NIT1, NADK2, RPS3, CLTA, CNDP2, RPS20, STAT3, TFRC, HNRNPM, ADD3, LRRC47, RIC8A, PCNP, ACAA2, YWHAB, NUP205, RTN4, NEDD4, DNPH1, CUL2, PPOX, SYNCRIP, GNL1, SKP1, ACADM, NSF, HDGF, UBA1, UBE2V1, VPS25, CLTB, DCD, DDI2, MTOR, LDHA, TANGO2, ATP6V1F, PACSIN2, ATL3, ATP1B3, SLC25A5, YWHAZ, VARS1, HEXIM1, RPL6, APOE, TMX1, AHSP, FABP5, NPLOC4, CLEC3B, RPL17, ANP32A, ME2, COPS7A, MYL6, S100A4, PPIL1, KARS1, TNPO2, GCN1, PURA, EIF2B4, TAB1, HSPA4, EPB42, MAT2A, PSMC3, COPS3, GABARAPL2, C1QC, RNH1, SERBP1, ERMAP, NACA, HNRNPH1, PRPS2, SDSL, LRG1, FECH, COASY, SLC4A1, LSM2, NT5C, SDHA, ADD2, SYAP1, ATP5PO, CD47, PON1, UBXN1, PAICS, CLINT1, HGS, SQOR, ERLIN2, GNAI2, KYAT3, PCNA, MCM6, PSMD8, MAP2K3, LGALS3, RUFY1, SH3BGRL, SGTA, STAT1, SEC22B, STX7, ALAD, RPS2, ERAP1, GOT2, GPCPD1, DDX39B, TMOD1, ARPC2, HNRNPDL, SNRNP200, SLFN14, NUDT4, ACO1, C9orf40, RPL13, UCHL3, ASAH1, PSMC4, LMAN1, ADISSP, TALDO1, DUT, ZC3HAV1, RPS15, CDK2, PPIP5K2, THOP1, SSR4, MYH14, ARF4, RAP1B, FAHD1, MINPP1, MATR3, AK2, UBA3, SUCLA2, F10, WIPI2, RECQL, ITIH1, EPS15, CCT8, DCTN4, PITHD1, ERP44, PSMD13, RPS14, APMAP, HNRNPA2B1, ELOC, EIF2S1, JCHAIN, PARK7, EIF3G, PGM2, CCDC6, TBCD, RAD50, ADD1, NRDC, SERPINF1, CYB5A, ATP2B1, EIF2B1, GMPR, PSMD9, CCDC47, HNRNPF, CCT3, HNRNPUL2, HSPB1, VAC14, TOM1, PDAP1, SRI, PPP4C, RUVBL1, GRPEL1, SPTA1, IPO4, TXNRD1, HADHB, PPA1, PAFAH1B1, C1QBP, INPP5D, PFKP, PPP6C, USP24, PPP2CA, ALDH18A1, ACSS1, ENO1, APOC1, USP7, EEF1B2, PNP, DNAJB11, ITIH4, FERMT3, EIF2S2, PSMA3, CRLF3, TKFC, C9, NOP56, SLC29A1, MRE11, DNAJB1, USP14, EIF4G1, STK24, UBE2M, RPL4, RPIA, PFAS, SSR1, CCS, TMCC2, FKBP1A, RPL7, LAP3, PEPD, HUWE1, CDK1, CCNDBP1, EIF3K, CAND1, VTN, CBX3, RBM8A, NPM1, ATP5F1B, MRI1, SOD1, FAH, IGL, APOL1, CHMP4B, SNAP23, FSCN1, CFB, COPB1, CAPZA1, IGBP1, RTCB, NDUFA5, ANK1, HSD17B4, RAB7A, XRCC6, EIF4A1, HSPA5, EFHD2, PSMD4, TUBB4B, GNPDA2, UBXN6, UGP2, OGDH, AIDA, SMC2, PPP6R3, DLST, SNX9, H1-5, SCFD1, PPP1R8, KRAS, VDAC3, RPRD1B, RAB5C, RAB10, ENO2, CHMP5, GET4, TPI1, RFC4, PFKM, HADH, SPC24, WBP2, ENDOD1, LASP1, UQCRB, PSMB7, GPX4, PRMT1, ATP5F1C, BANF1, RPS3A, SCIN, PI4K2A, PPIA, CYRIB, UROD, CKB, GC, CORO1C, MSN, PANK4, AP2A1, GLIPR2, UBE2H, COPS8, CAP1, HNRNPK, RPL10, GCLM, GLO1, XPNPEP1, HNRNPD, CCDC124, LTA4H, UBA5, SIRT2, GMPR2, ARF6, RPL18, AQP1, MCM2, S100A8, NIPSNAP3A, GFM1, PSMC5, SH3GLB1, ABCE1, CALR, GMPS, CAPZB, TRIM21, HP, PEBP1, EIF3B, PGAM5, PHB2, OSBP2, PDCD10, ELAC2, RMDN3, COPS7B, EIF3E, AP3B1, MUC19, NANS, NAP1L4, UROS, AIFM1, PKLR, IFT25, LARS1, SLC14A1, LZIC, TMED2, LANCL2, RPL23, C5, PYM1, ATP6V1H, ECPAS, LONP1, VPS26A, PDCD5, ITIH2, EIF4A2, SAMM50, MTCH2, CLTC, AKR7A2, PRPS1, CLIC1, CANX, SFPQ, PDXK, RAPGEF2, CA1, DSP, RPL12, CUTA, RPL10A, KIF5B, FARSA, MCM5, RANBP1, GMPPA, PSMB1, BTF3L4, STRN, PFN1, GDI2, APOH, AMPD3, PSMB5, RPS7, IPO9, UBE2O, GUK1, CS, METAP1, PTBP1, BLVRA, MCM7, ARIH2, LXN, RPN2, PFDN2, NUDCD2, TKT, CCT2, VDAC1, EIF3F, FKBP4, WARS1, USP5, PSMC6, REXO2, PGRMC2, PPP5C, WDR91, PHB1, PFKL, EIF2B2, PSMD14, ABCB7, TUBB6, DYNC1H1, SRM, WNK1, PUS1, RACK1, CPVL, ALDOC, TRNT1, EHD1, PLG, ACTR3, PFDN4, APOD, UBR4, HINT1, SUPT16H, PSAT1, KLC3, RAD23B, PPIH, IDH3A, EIF3J, MAT2B, VAPA, SRP14, XPO1, ECH1, ECHS1, AP2S1, ATP6V0A1, ANKFY1, RAB8A, NAA50, SOD2, LDHB, GLUL, RPSA, RSU1, GPD2, FH, HBS1L, AKR1B1, ALDH9A1, RCN2, PPP4R1, KGD4, GPI, DNM1L, IPO5, AGPS, RIDA, GAPVD1, SLC25A21, SEC31A, SUPT5H, ACP1, PYGB, LRPPRC, HPRT1, ADH5, FKBP3, CASP14, PRDX5, CORO7, SNX5, NDUFS2, HBB, PPP2R5D, GSTP1, NNT, STAM, NUCLEOLIN, FXN, WDFY1, SLC7A5, LPCAT3, RPS6, EPB41, COX4I1, TTR, RPL5, UCHL5, CTSD, PSMC1, RDX, MTPN, GOT1, CFL1, MPP1, HNRNPL, SRP54, ABCB6, RFESD, OXSR1, LZTFL1, UBA6, ATP5F1D, YWHAH, ERP29, USP11, COX5A, LARP1, PRKAR2A, YWHAQ, BAX, CALU, PCBP2, ACYP1, DPP3, COX5B, ADSL, DSC1, OAT, GSTO1, GALK1, RPS19, FGG, DDX17, NAE1, NAPRT, NMT1, STX4, VBP1, CBR1, FN3KRP, TAGLN2, AK1, LCP1, AFG3L2, CPNE3, CUL1, EIF4A3, CSNK2B, RANGAP1, GBE1, TTLL12, EIF4EBP1, SRSF1, RPS4X, TUFM, EIF3A, HAGH, GCLC, PYCR2, RPN1, APOA1, SERPINH1, USP9X, VAPB, HBD, FLG2, STOM, DHX15, STXBP2, RALA, GDI1, EEF1D, SPAG9, CAT, RAB21, ACADS, PLIN3, UBE4B, HNRNPAB, LETM1, WDR1, PDIA3, KPNA4, ALDH16A1, PAFAH1B2, YARS1, UBQLN2, PSMG3, SRP68, NAMPT, ELOB, RAB35, IMPDH2, RHOG, OPA1, OTUB1, SRPRB, NPEPPS, PPP2R1B, CUL3, CMPK1, HBA1, AIMP1, DLD, BCL2L1, TUBB, EZR, TARS1, ARL6IP5, PA2G4, DSG1, XPOT, UBE2K, PRDX6, CTPS1, HBZ, PSMA5, ANXA7, HSPA4L, DERA, PPA2, PTPN11, PRPF8, MCTS1, TSG101, GPX1, PGAM1, CARM1, GNG5, OXCT1, GSS, ECI1, PLS1, RPL9, CAPZA2, ADPRS, DNAJB2, THBS1, IDH1, EIF5, TOP1, RARS1, HSPA8, APRT, LAMP2, FGA, XRCC5, EIF6, NHLRC2, ATG3, TUBA4A, AKR1A1, SEC14L2, HSPA9, GSR, GANAB, COPS2, ANP32E, PSMG4, PTMS, LMNB1, APEH, JPT1, PSMA4, PTPN6, HMGB1, CP, TIMM44, EPN1, PCYT2, COPA, PSMB4, PRRC1, CHCHD3, PSMB3, TNPO1, CCT6A, CCT4, CPOX, TOMM22, UBE2L3, SERPINC1, SLC1A5, RPL21, COPG1, UQCR10, IQGAP2, AK3, LMNA, DYSF, ABHD14B, MTHFD1, DLAT, DCTN1, NIT2, IMMT, CRADD, PSMD11, P4HB, RPS13, GRIPAP1, NT5C3A, BCAT1, C4B, PSMD5, ARL2, MCM4, ATP5PF, ATP6V1D, RAD23A, CDC37, ATP5MG, VCP, SEC14L4, CHAC2, PFDN1, TCP1, FLOT1, FAM114A2, CARHSP1, MYG1, GATD1, RPS28, SACM1L, CCT7, DARS1, SUPV3L1, CCT5, SRXN1, EPDR1, EHBP1L1, DNPEP, PSMD2, SMC4, PSMA6, CAPN1, ARL3, DNAJC7, AP1B1, RAB14, PTRH2, DCUN1D1, DDX1, PCBP1, NDUFS1, CPNE1, YKT6, MCM3, ESD, OGT, FTH1, UPF1, PDCD6IP, ADK, HADHA, PPME1, EIF3L, GID8, CUL4A, ACOT7, RAN, CDC42, PRMT5, BCAM, PRDX4, RABGGTA, RPS8, HSD17B10, GNB1, LANCL1, PAK2, NAPA, RDH11, PSMB6, NAA10, ATP5PD, PCK2, PGP, PGD, MAPK1, NONO, HSD17B12, EIF2B5, TNPO3, ATP5F1A, YWHAE, RPL3, HMGB2, ATAD2, SERPINA1, UGGT1, SFXN1, CTBP1, TIPRL, MSH6, VCL, RPS11, RPL22, SHMT2, SUGT1, ESYT1, GNAI3, IST1, PPP1R7, ATP2A2, SAA4, PSMD3, ACADVL, NME1, EIF3D, ARPC1A, CMPK2, QNG1, IRGQ, SLK, BMP2K, IARS1, IGFALS, BID, CD82, PFDN6, UBE2L6, VDAC2, MAPRE1, LMAN2, COPB2, IPO7, UBL4A, IDH2, AASDHPPT, EIF3I, QDPR, METAP2, SLC3A2, BTF3, PPIB, RNPEP, PKM, C1S, USP15, RAP1GDS1, HRG, NCEH1, SKIC8, PGLS, CAD, HNRNPR, SNX2, RAB6B, HECTD4, CAST, PCMT1, NSUN2, AHCY, PSMD1, ABCC4, NASP, RAB2A, EEF2, RAB5B, RPL15, RTRAF, MTHFD2, CUL5, PRKAA1, G6PD, NAGK, PSMF1, PITRM1, FBXO7, HMBS, G3BP1, STIP1, DARS2, DIAPH1, PSME2, PHGDH, NCAPD2, PTPA, DNAJC9
